Paper: PMC8365023
Source: Rummagene, which extracts columns of genes from supplementary tables. Genes are given as human symbols even where the study used another organism, and not in the table's order.

Column: Data_Sheet_1.docx-1-Gene; Data_Sheet_1.docx-2-Gene; fcvm-08-710425.nxml--Unnamed_1
Caption: aortic dissection; SNP, single-nucleotide polymorphism. *The SNP screening design is shown in (C). †See **Supplementary Materials**  Click here for additional data file
Genes (7): IL18R1 IL18RAP IL1R1 IL33R IL36R SLC9A2 SLC9A4
